Paper: PMC3430588 (part 3 of 3)
Source: Rummagene, which extracts columns of genes from supplementary tables. Genes are given as human symbols even where the study used another organism, and not in the table's order.

Column: 1477-3155-10-16-S1.pdf-45-Unnamed_0
Genes (26): BRD3, CCM2, CEACAM20, CPSF1, DPP9, HLA-E, INO80, L1CAM, MICALL1, MLF2, MMP15, MRPS5, PI4KB, PRMT1, PRMT5, PRRC2A, QNG1, RELA, RPUSD3, SCRN2, SDSL, SLC2A14, SNIP1, SRM, TAPBP, TP53

Column: 1477-3155-10-16-S1.pdf-46-Unnamed_0
Genes (23): ARHGAP31, ASAH1, ASL, BSG, C1orf159, C6orf47, CD81, CNPPD1, CTNS, CXXC5, CYB561A3, GADD45GIP1, HAGHL, HMGCR, ITPR3, METTL16, NR1H2, OAZ2, PGS1, POLDIP2, PSMD3, SFPQ, UTP14A

Column: 1477-3155-10-16-S1.pdf-47-Unnamed_0
Genes (23): ABCF1, ALDH3B1, BRCA2, CENPM, CTRB2, EHMT1, GRINA, KIAA0319L, KRT17, MAD2L2, MT-CO1, NOL12, NUDC, PAFAH2, PLCL1, PNPLA6, PPP2R3B, PRXL2A, TELO2, TMED3, TRAF3IP2, UBE2NL, UBN1

Column: 1477-3155-10-16-S1.pdf-48-Unnamed_0
Genes (26): ACTR5, ATG13, BMP1, CCS, CERS5, CORO1B, FKRP, GOLGA2, GSTCD, HERPUD2, JOSD1, KARS1, KBTBD4, KEAP1, KPTN, LENG1, NAGPA, PDK4, PRPF6, SAMD4B, SCMH1, SEMA4B, SRCAP, ZNF146, ZNF513, ZNF766

Column: 1477-3155-10-16-S4.pdf-2-Unnamed_0
Caption: groups, including up-regulated and down-regulated genes, are shown in Additional files 1, 2, 3, **4**  Additional file 4Down-regulated genes in cells exposed to silver-NPs-hydrogel for 48h. Fold-change is logarithmic ratio (log2 ratio) to expression level in control  Click here for file
Genes (19): DLX2, EFCAB11, GPX1, GSPT2, HSD11B2, IL17RB, INTS2, LFNG, MICAL2, MTCL1, MYSM1, PABPC3, PDGFRB, SPATA9, TCF7L2, TNFRSF25, TOGARAM2, ZNF730, ZNF85

Column: 1477-3155-10-16-S4.pdf-3-Unnamed_0
Genes (16): ADRA2A, CCDC74B, CHRNA9, DFFB, ISL1, LMNB2, RAB33B, SMN2, TBC1D3B, TRIM66, TTC14, TXNIP, ZCRB1, ZNF141, ZNF486, ZNF665

Column: 1477-3155-10-16-S4.pdf-4-RPS12
Genes (18): ABCA10, B3GAT2, BAG4, C18orf32, CENPK, ESF1, ITM2B, KIF18B, NOX4, PARP4, PRR11, PTBP1, SLAIN1, STMP1, UNC5B, WWC2, ZNF345, ZNF728

Column: 1477-3155-10-16-S4.pdf-5-Unnamed_0
Genes (20): ABRAXAS2, AFAP1L2, ANO8, CHL1, CIP2A, FAM13C, GPER1, HMGN5, IQGAP2, ITGA11, KANK4, PMCH, SLCO1C1, SNRPG, TFPI2, TRIM15, TRPM6, ZNF117, ZNF675, ZNF680

Column: 1477-3155-10-16-S4.pdf-6-Unnamed_0
Genes (18): COL9A3, E2F8, EDN2, EIF1AY, FMC1, GPM6B, NUDT12, ODAM, POLB, POSTN, RBP1, RHOBTB3, SAPCD2, TIMM21, TMEM129, ZNF569, ZNF594, ZNF850

Column: 1477-3155-10-16-S4.pdf-8-Unnamed_0
Genes (16): COL15A1, EOGT, EPHA7, FAM216A, FLYWCH2, GOLIM4, H3C6, KNSTRN, KRT83, MYLK2, NDUFAF6, NPTX1, SMN1, SPINK13, SSBP1, ZNF429

Column: 1477-3155-10-16-S4.pdf-9-Unnamed_0
Genes (21): ARRDC3, ATG14, CAPZA2, CCNA1, CENPV, FGF18, IPPK, LGR6, LRRC37A3, NOX1, NSL1, PLAGL2, RASGRP1, SFPQ, STX2, THAP2, USP11, USP38, ZBTB1, ZNF556, ZNF69

Column: 1477-3155-10-16-S4.pdf-10-Unnamed_0
Genes (17): ACAA2, ADGRL3, ASPNAT, CCDC34, EIF1B, FGFBP3, IGFBP7, KLRC1, KRT13, MNAT1, NAP1L1, RECQL, SMAD9, SPIN4, TRUB1, UBALD2, ZNF107

Column: 1477-3155-10-16-S4.pdf-11-Unnamed_0
Genes (16): ABHD10, APBA3, DLX1, DNAJC5, HMGB2, HOXC8, KIAA1586, MEDAG, NR4A2, SACK1D, SREK1, TGFBI, TNFSF10, ZC3H7B, ZNF251, ZNF254

Column: 1477-3155-10-16-S4.pdf-12-LOC286434
Genes (24): ADAMTSL4, ANOS1, ARGLU1, BHLHE22, CAV3, CCIN, CDC5L, DYNLT2B, EEF2KMT, EID2, FNBP4, HES1, IGF1, LYPD1, LYSMD3, NACA2, PXMP2, SMARCA5, SRP19, SYAP1, TMEM181, TRPS1, UBXN7, ZNF525

Column: 1477-3155-10-16-S4.pdf-13-LOC339843
Genes (19): ADAMTS3, ANKRD37, BPNT1, CIT, CRYAA, EFNA5, FBXO10, GNRH1, IGFL2, LMNB1, LRIF1, MED7, PRDM15, RASSF5, RBM12B, RHOH, ZNF284, ZNF638, ZNF714

Column: 1477-3155-10-16-S4.pdf-14-ZNF223
Genes (20): CAPS, CGA, DEPDC7, DLX4, ITGA2, MARS2, NDUFAF8, NMU, NOS1, PIK3R3, PNISR, POLI, RIBC2, RPL24, RPS6KB1, SET, SLFN13, ZIC2, ZNF493, ZNF789

Column: 1477-3155-10-16-S4.pdf-15-LOC727835
Genes (19): AP4S1, ATP5F1E, BBIP1, CCDC66, COL3A1, DGUOK, GCNT1, GNGT1, HEXIM1, HNRNPR, IKZF4, KLF10, NASP, POLR2H, SAP30, SNRPC, TFDP3, TRIM23, TUBA8

Column: 1477-3155-10-16-S4.pdf-16-Unnamed_0
Genes (18): ANP32A, BMPER, BRPF3, CDKN3, CKAP4, CPSF2, EXOSC2, GABRE, GOLGA6A, MEX3A, MIX23, PMEPA1, POFUT1, PSD3, QKI, RNF214, TSPAN12, ZFP36L2

Column: 1477-3155-10-16-S4.pdf-17-Unnamed_0
Genes (20): CCDC61, CCNQ, CEP19, DIRAS3, FRMD8, GALNT4, GNG11, KLHL15, MKX, OSCAR, PAX4, PTHLH, PUS7L, RPL37, SHC3, SMCHD1, TASOR2, TRDN, WDR75, ZNF813

Column: 1477-3155-10-16-S4.pdf-18-MYCBP
Genes (16): C15orf40, CHMP4C, COL1A1, DIS3, HSPA9, IRAK1BP1, NREP, PRP4K, PSTK, SELENOW, SERF1A, SOX7, SULF2, UBE2V2, ZNF431, ZNF738

Column: 1477-3155-10-16-S4.pdf-19-LOC285216
Genes (21): ACTR2, BCCIP, CCDC144A, CUL2, DCUN1D2, EFR3B, EPHA3, FAM133B, FGF12, IRS1, MAP9, MATN3, MYB, NNT, PARPBP, PIMREG, PKDCC, SASS6, TFAM, TLCD4, TYMS

Column: 1477-3155-10-16-S4.pdf-20-PFDN4
Genes (22): ANKRD36B, CCDC68, CCNJ, CEP43, CETN3, DDX6, DUT, FUT6, GJA1, HSPA4L, ITGAV, KLHL23, LIG4, RINT1, SAMHD1, SIGLEC9, TBX15, TERF1, ZBED2, ZBED5, ZC3H13, ZNF681

Column: 1477-3155-10-16-S4.pdf-21-RPL26
Genes (23): ASPM, AUTS2, CENPA, CKAP2, COX11, CYP1A2, DPY19L4, HEY2, IFT74, ITGAE, MSL3, PEX3, RBAK, RNF215, RPL27A, RPL5, RSRC2, SALL2, SEC16B, TXNDC17, UCP3, UPF1, WNT11

Column: 1477-3155-10-16-S4.pdf-22-ZNF155
Genes (19): ANP32D, CALML4, CENPF, CISH, FAM53C, HS6ST1, INSL4, LGR5, PCMTD1, RACGAP1, RAVER2, RPL21, RPL31, RSRP1, SMC5, SPAG1, TMSB15A, TNFRSF19, TUT4

Column: 1477-3155-10-16-S14.pdf-4-LOC729684
Caption: 642 down-regulated genes at 48 h of silver-NP-hydrogel exposure, 46.66% (306 genes, Additional file **14**)  Additional file 14Common down-regulated genes in cells exposed to hydrogel and silver-NP-hydrogel for 48h. Fold-change is logarithmic ratio (log2 ratio) to expression level in control  Click here for file
Genes (15): ANO8, BAG4, CARNMT1, CENPK, EIF1AY, EOGT, FMC1, LMNB2, PTBP1, SSBP1, ZNF675, ZNF680, ZNF728, ZNF730, ZNF850

Column: 1477-3155-10-16-S14.pdf-5-LOC100131737
Genes (17): ABCD4, ATG14, DHX40, EIF1B, INTS2, MICAL2, PMCH, RECQL, SKIDA1, SVIP, TMEM181, TRUB1, USP11, USP38, ZNF429, ZNF676, ZNF85

Column: 1477-3155-10-16-S14.pdf-6-ACAA2
Genes (18): CAPZA2, CIP2A, CRYAA, DNAJC5, EEF2KMT, FBXO10, IL17RB, KIAA1586, MED7, MNAT1, NSL1, PLCXD3, RASSF5, SPINK13, TIMM21, ZIC2, ZNF345, ZNF626

Column: 1477-3155-10-16-S14.pdf-7-Unnamed_0
Genes (16): APBA3, FAM13C, HMGN5, IKZF4, IPPK, ISL1, ITGA2, LRRC37A3, LYSMD3, NACA2, PRR11, STX2, TTC14, ZC3H7B, ZFP36L2, ZNF223

Column: 1477-3155-10-16-S14.pdf-8-Unnamed_0
Genes (17): ABHD10, BPNT1, DFFB, GALNT4, GOLIM4, HSPA9, IRAK1BP1, NAP1L1, PUS7L, QKI, RNF214, SNRPC, TMC8, TUBA8, ZNF107, ZNF117, ZNF251

Column: 1477-3155-10-16-S14.pdf-9-RPL24
Genes (16): ACTR2, BBIP1, CCDC68, CEP43, CKAP4, CUL2, DDX6, FLYWCH2, RHOBTB3, SNRPN, SULT1E1, TBX15, TLCD4, ZNF254, ZNF594, ZNF813

Column: 1477-3155-10-16-S14.pdf-10-Unnamed_0
Genes (19): AP4S1, ATP5F1E, C15orf40, CHMP4C, CPSF2, EID2, FAM216A, IFT74, NDUFAF6, NNT, POLI, RNF215, SAMHD1, SPAG1, SRP19, TRPM6, ZNF155, ZNF431, ZNF525

Column: 1477-3155-10-16-S5.pdf-0-Unnamed_0
Caption: including up-regulated and down-regulated genes, are shown in Additional files 1, 2, 3, 4, **5**  Additional file 5Up-regulated genes in cells exposed to Hydrogel for 24 h. Fold-change is logarithmic ratio (log2 ratio) to expression level in control  Click here for file
Genes (20): CCDC184, CHRDL1, COQ9, CORO1A, FGA, GDF2, HAPLN4, IGFALS, KCNS2, MYO15A, PLLP, POTEE, POTEF, PRKAG3, RBBP9, SERPINH1, SLC22A8, TMPRSS4, VWA5A, ZNF718

Column: 1477-3155-10-16-S5.pdf-1-PACSIN3
Genes (25): ACP2, ALDH5A1, ALKBH5, ATAD3B, CTU1, EHBP1L1, EIF4G1, EPHA2, FLNA, FXR2, GAS6, GPR4, HCFC1, KRT13, LTBP3, NFIC, PICK1, PLCB3, POLR2E, PTGES2, SLC27A4, TIMM44, TOM1, TUBA1A, ZNF76

Column: 1477-3155-10-16-S5.pdf-2-Unnamed_0
Genes (25): ACTB, ACTBL2, ACTN1, ANKRD31, BAP1, CALCOCO1, CDIPT, CEBPE, CSK, CYTH2, EDC4, GALNT2, GAPDH, H1-10, HFE, KIFC3, MAF1, MAPK12, MLST8, RHOB, STARD3, STK32C, THAP7, USP19, USP5

Column: 1477-3155-10-16-S5.pdf-3-Unnamed_0
Genes (26): ACTN3, AGPAT2, CCND1, CREB3, ENO1, GIPC1, GRAMD1A, HDHD3, HOXC5, INPPL1, JUN, KLHDC4, MAP2K2, MGAT4B, MSLN, NAP1L4, RAB8A, SERPINE1, SLC1A5, SMARCD2, SPTBN1, TAX1BP3, TBL3, TOMM40, YARS1, ZNF445

Column: 1477-3155-10-16-S5.pdf-4-HSPB8
Genes (29): AAMP, ADRM1, APH1A, APP, ARAF, ARFGAP2, CLDN4, DBNL, DNASE2, EEF2, EPHB4, GNB2, HNRNPAB, HPCAL1, IDH2, IRAK1, KIF7, KRT33A, MCAM, MVD, NUMA1, PLOD1, RASA3, RUVBL2, SH2D3A, TMEM161A, TNFSF9, TNIP2, WDR24

Column: 1477-3155-10-16-S5.pdf-5-Unnamed_0
Genes (25): AP1B1, CCDC85B, CLN6, ECE1, ELF3, FLNC, G6PD, GNAI2, GPAA1, GPS1, HSD3B7, HSPA1A, INTS5, KRT16, KRT7, NEIL2, NFRKB, ORM1, PSAP, SFN, SNX17, TGFB1I1, TKFC, TUBG1, TWF2

Column: 1477-3155-10-16-S5.pdf-6-Unnamed_0
Genes (26): AFG3L2, ASH1L, CDC37, CHD4, DHX38, DSG2, FASN, GPAT4, MFAP2, MOV10, NR2F6, PEF1, PEX16, PITPNM1, PSMD2, RANGAP1, RRBP1, RRP12, SLC4A2, SLC50A1, SUN2, TMEM106A, TOP3B, TSR3, VARS1, ZNHIT2

Column: 1477-3155-10-16-S5.pdf-7-ALDOAP2
Genes (25): ADAM15, ATP1A3, ATP1A4, CBX4, CHST10, CNN2, DOHH, EGLN2, FEM1A, HDGF, HLA-A, HPCA, IGHMBP2, LAMA5, LIMD1, RPS6KA1, SEC24C, SLC38A5, SLC39A1, TRAFD1, TRAP1, TUBA1C, WNT7B, ZBED1, ZNF581

Column: 1477-3155-10-16-S5.pdf-8-RPL18A
Genes (25): ATAD3A, CHD3, DDX49, DGCR6, FOXRED1, IGFBP3, INSR, KRT8, MED16, NBPF10, NOMO1, PPP1CA, PPP4C, RACK1, RPS6KB2, RRP7A, SIRT6, SLC12A8, SPNS1, SRSF9, TENT5B, TMED1, TP53I13, TRPC4AP, WDR46

Column: 1477-3155-10-16-S5.pdf-9-Unnamed_0
Genes (26): AUP1, CCDC137, CPNE1, CRK, CYBA, EEF1A1, FOS, KRT17, MAGEA4, MRPL28, MYORG, NCAPH2, NRBP1, NUBP2, PABPC4, PGAM5, PGD, PPP1R12C, PPP5C, RAB40C, TEF, TMED9, TMEM115, TSR2, ZDHHC12, ZNF768

Column: 1477-3155-10-16-S5.pdf-10-TSPAN33
Genes (30): AP5Z1, ASS1, CCAR2, CCDC80, COQ4, CPSF1, CSRP1, DPP3, FSCN1, GAK, GPC1, GTF2F1, HSP90AB1, IL17RC, LASP1, LPCAT3, LTBR, MAP4, MTG2, MVB12A, PLAUR, PLD3, RALY, RDH13, SAFB, SLC39A3, STAT3, TET3, TSPO, TUBG2

Column: 1477-3155-10-16-S5.pdf-11-MED24
Genes (30): ABCA7, ACOT7, COL7A1, CTSD, DAG1, HABP4, IER5L, LLGL2, LMAN2, LY6G6F, MCOLN1, MDN1, MRFAP1, MRTFA, MTX1, NR1H2, ORAI2, P3H4, PES1, PTOV1, RNPEP, RPL8, RUSC2, SSNA1, TRMT2B, TSHZ3, TUBGCP2, TXNRD1, TYSND1, XXYLT1

Column: 1477-3155-10-16-S5.pdf-12-EWSR1
Genes (26): ACTN4, ASCC2, B4GALT7, BMP4, CAPZB, CDK10, COL4A1, DGCR6L, GALK1, GTF3C1, HAGHL, HLA-B, LYPLA2, MED15, MRC2, NUDT16L1, RBFOX2, RGS19, RNF40, SLC75A1, TEX264, TMEM100, TPRA1, TRPM2, TXNRD2, UNC13D

Column: 1477-3155-10-16-S5.pdf-13-THBS1
Genes (25): CAP1, CTBP1, ECEL1, EEF1G, ENG, GEMIN5, HNRNPL, MAD1L1, NPR1, NUP210, PCYT2, PLEKHM2, PLIN3, PRMT1, PSMA7, PSMC3, RAD23A, SKIC2, SNRPB, ST6GALNAC6, STK35, TBCB, TFAP4, TRAF4, TUBB

Column: 1477-3155-10-16-S5.pdf-14-Unnamed_0
Genes (31): ACIN1, AGTRAP, ARRDC1, CC2D1A, CCDC22, COPS7A, DDX42, FOXK1, FOXO3, GMPPA, GMPPB, GPR108, HSPB1, IFNAR2, KAT6B, MAP3K12, MICALL1, NBEAL2, NFKBIL1, NOG, NOSIP, PCNX3, SDHA, SETD1A, SLC35H1, TFDP1, TMEM250, TSPAN15, TTYH3, TYMP, ZMAT3

Column: 1477-3155-10-16-S5.pdf-15-PCDHGA7
Genes (25): ACTR1B, APLP2, BBLN, BHLHE40, DNPEP, ELOF1, HNRNPA0, IGFBP6, MIDN, NBPF20, NGRN, PCSK7, PEX5, PHLDA3, PLXNB1, PTK7, STK25, SUV39H1, TAS2R45, TPCN2, TSSC4, TUT1, TXLNA, USP22, ZFPL1

Column: 1477-3155-10-16-S5.pdf-16-KLHL17
Genes (29): CCM2, CDC34, CDIP1, CTRB2, CYC1, DPP9, FADS3, FAM111B, FBXW5, GALE, HIRIP3, HM13, IVD, KIF22, MAPKAP1, NOP14, NUP214, PDIA4, PER1, POLD2, SBF1, SMAD6, TIMM17B, TNPO3, TTC4, UBE2J2, UBE2M, WDR13, ZNF787

Column: 1477-3155-10-16-S5.pdf-17-Unnamed_0
Genes (29): AMDHD2, ANKRD9, AP4M1, ARMC6, ASPSCR1, ATP6V0E2, BMF, BMP1, CCS, COG4, CUEDC1, EIF5A, FAM3A, FARSA, FLAD1, FTHL17, NPTN, NXN, P2RX5, PDLIM2, POR, PPP2R1A, PTGES, SLC25A39, STIP1, THOC5, TIPE3, WRAP53, XPC

Column: 1477-3155-10-16-S5.pdf-18-Unnamed_0
Genes (25): ACLY, CLCN7, CTDP1, DAPK3, DNMT1, ENSA, FAAP100, FSTL3, GALNS, H2BC11, INTS11, KATNB1, KCNN4, KRT79, METTL16, PDP1, PFN1, PIGS, PRPF31, RBM38, RPL37A, STK38, TOP1, TTI1, YKT6

Column: 1477-3155-10-16-S5.pdf-19-UNC119
Genes (24): ALDH3A1, ARL4D, BCL9, BRD9, CIAO3, CUEDC2, DUS2, FUS, GTF2H4, GTF3C5, METRN, NELFB, NOC2L, NUP188, RBM23, SLC7A5, SMPD1, SPOUT1, SRCAP, SRP68, TMEM134, UBE2G2, YJU2, ZNF263

Column: 1477-3155-10-16-S5.pdf-20-NFATC2IP
Genes (25): CHTF8, CREG2, CRMP1, CXXC5, EIF4H, ESYT1, GGT1, IFRD2, L1CAM, LAMP1, MRPL12, MYL9, NKAIN4, PGS1, PRPF4, PSMD13, RNPS1, RSPRY1, SCMH1, SLC3A2, TNFRSF1A, TNFSF13, TSC22D1, USF2, ZDHHC18

Column: 1477-3155-10-16-S5.pdf-21-ZNF687
Genes (32): ATXN7L3, CYB561A3, EIF3B, ELK1, EXOSC5, GNA11, HJURP, HOXA3, IPO7, ITGA5, JAG2, JOSD1, KRAS, MED27, MXD3, MYBL2, MYH9, NFIX, NT5DC2, OXA1L, RPS16, RPS19, RPS19BP1, SART3, SCYL1, STUB1, TCTN2, THEM6, TMEM160, TXNDC11, ZC3H18, ZMAT5

Column: 1477-3155-10-16-S5.pdf-22-Unnamed_0
Genes (29): ACE, ADGRB2, AMPD2, ARHGAP35, ASL, ATOSB, CAD, CCND3, CDK2AP2, CRIP2, DUS3L, EHMT1, FHL3, HOOK2, IRF3, MACROH2A1, NELFCD, NOTCH1, OSBP2, PKN3, PLP2, PRKD2, SLC25A19, SMARCC1, SMPD2, TPGS1, TUBA3C, WDR18, YES1

Column: 1477-3155-10-16-S5.pdf-23-Unnamed_0
Genes (32): ANKZF1, ANPEP, ARPC1B, ATP13A2, C6orf47, CDC20, CLCN2, CRAT, DAB2IP, EIF4A1, ELOVL1, G6PC3, GRHPR, HYAL2, ID3, ISOC2, KLHDC8B, LSM4, MSTO1, NUCLEOLIN, PMPCA, PNKP, PODXL2, RAB21, RAP1GAP2, ROGDI, RRP1, SHARPIN, SPHK1, TPRN, URGCP, ZNF696

Column: 1477-3155-10-16-S5.pdf-24-Unnamed_0
Genes (30): ABCC1, BIN3, CORO1B, CXXC1, DNPH1, EVA1B, FADD, FAM193A, GDPD3, ITPR3, JMJD8, KLHL22, LMNA, MPG, NSFL1C, PICALM, RAC3, RPS15, SAMD11, SHMT2, SNRNP70, SPG7, SYNGR3, TCAF1, TMEM63B, TMUB2, TRIM41, TRIM47, UBL4A, UGCG

Column: 1477-3155-10-16-S5.pdf-25-BAD
Genes (29): ALYREF, BCL7C, CERS5, CIDEC, COASY, COL5A1, COPE, DHX30, GABARAPL1, GGTLC2, GPATCH3, JMJD4, KAT5, MPRIP, NAPA, NBPF11, NDST1, PBXIP1, PIEZO1, POLR1A, POLRMT, SRM, STX10, TBC1D22A, TRAF2, VASP, VPS11, WRNIP1, YIF1B

Column: 1477-3155-10-16-S5.pdf-26-N-PAC
Genes (26): ARHGEF1, BARX1, CDK13, CTCF, IFI35, IQSEC1, LGALS3BP, LGALS7B, LTAP1, PANK4, PLPP2, PRELID1, PRKAG1, PRKAR2A, RHOD, SEMA4B, SOS1, SUOX, TGFBRAP1, TMEM102, TMSB10, TRA2A, TSC22D4, TSPAN4, ZFAND3, ZMYND19

Column: 1477-3155-10-16-S5.pdf-27-DULLARD
Genes (24): AARS1, ARHGEF2, ATRIP, CCNF, CDC25B, CHMP7, CLPTM1, DDX56, DUS1L, FBXW9, GLE1, IPO4, JPH2, KPTN, MTARC1, NMRAL1, PHETA2, PHGDH, PIN1, RFNG, SERINC2, SLC25A11, SMARCA4, TMBIM1

Column: 1477-3155-10-16-S5.pdf-28-Unnamed_0
Genes (28): ATG101, BAZ2A, C1orf159, CCDC124, CD81, CLU, DLST, FAM168B, FBXL6, GCDH, GNG8, HLA-E, LMNB1, MIGA2, MRM2, NAT14, NOP53, NT5C3B, PDXP, RBM3, SAMD1, SEMA3F, SIK1, SLC2A6, TINAGL1, TMED3, TSC22D3, UBB

Column: 1477-3155-10-16-S5.pdf-29-HLX
Genes (25): ACAP3, AKT1S1, AP2M1, AXIN1, CDKN2B, COPG1, DUSP9, FTSJ1, LURAP1L, MAGED2, MCM5, MFHAS1, MLLT1, MPDU1, NBPF14, PIH1D1, PLCD3, REEP4, RFC2, SLC25A1, THOC6, TLE3, TNC, TUFM, WNT5B

Column: 1477-3155-10-16-S5.pdf-30-Unnamed_0
Genes (30): AP1M1, ARF5, BCL2L1, CD2BP2, CHMP6, CPA4, CPOX, DVL1, EPB41L2, ISY1, LDLRAD3, MADD, MAP4K2, MARCKSL1, MBOAT7, NAGK, NFKBIB, PITHD1, PLXNB2, PMS2, QNG1, QTRT1, RND2, RNF25, SHKBP1, SPATC1L, SQSTM1, STAT5A, TPD52L2, WASF2

Column: 1477-3155-10-16-S5.pdf-31-DDX3Y
Genes (27): ADCY6, AP3D1, ATG13, BRD3, CD320, COIL, CYB5B, DAXX, DGAT2, FLOT1, FOXO4, GMEB2, GORASP1, MT-CO1, NOL12, OGDH, PCOLCE, PLXND1, PVR, RNF213, RUSC1, SH3GLB2, STOML2, SUGP1, TARS2, VIM, WDR82

Column: 1477-3155-10-16-S5.pdf-32-Unnamed_0
Genes (22): ABCF1, ALDH1B1, CAMK1, FEN1, FUBP3, GET3, INPP5A, KIF14, LPCAT4, MAZ, MYO1C, PI4KB, PRMT5, RCOR2, SEC61A1, SMG5, SPSB3, SV2A, TCF25, TUBGCP6, TXN2, ZEB1

Column: 1477-3155-10-16-S5.pdf-33-GUSBL1
Genes (26): BCAT2, BSG, CCNY, CNTROB, EHMT2, EIF2S3, EVX1, EZR, HNRNPCL1, KCTD17, KCTD5, LIMS1, MKS1, NAGPA, NOB1, PPIE, SLC16A1, STEEP1, SULT1A1, TBCD, TELO2, TONSL, UAP1L1, USP43, VRK3, ZNF653

Column: 1477-3155-10-16-S5.pdf-34-Unnamed_0
Genes (31): AKR7A3, AKT1, B4GALNT4, C1orf115, CD276, CDKN1A, CPNE2, ENDOG, HROB, MAP1S, MEPCE, MTFP1, NKIRAS2, NONO, PDE3A, PRSS21, PURA, RABGGTA, RBCK1, RCC1L, RXRB, SART1, SCRN2, SDHC, SLCO3A1, TBC1D2, TGS1, TJP2, TP53, VGLL4, ZNF747

Column: 1477-3155-10-16-S5.pdf-35-Unnamed_0
Genes (28): AFMID, ALG12, ARID3A, ATG2A, BBX, BLOC1S6, CTCFL, FAM120B, FBXW4, FURIN, GADD45A, MAN1B1, MIB2, NCOA5, NIPSNAP1, OLFML2A, PDE2A, PEX10, POLL, PPAN, RASL10B, RELA, SACK1H, SEC16A, SLC35E1, TSC2, UBE2NL, ZNF346

Column: 1477-3155-10-16-S5.pdf-36-DNAJC11
Genes (27): AGAP4, APEX1, CDK5, CKB, CLPTM1L, DAP, DDX24, DDX51, EDARADD, ETS1, GDPD5, KIF26A, LENG1, LPCAT1, MAN2B2, NCDN, NPLOC4, NUDC, PDAP1, PEMT, PRRC2A, RNF5, RPL7L1, TOMM34, ZNF146, ZNF205, ZNF607

Column: 1477-3155-10-16-S5.pdf-37-Unnamed_0
Genes (26): ADAMTS16, AIP, ALDH3B1, ASF1B, CANT1, CHMP1A, DAGLB, DHRS4, EPHB2, HERPUD2, LARP1, LTBP2, MAP3K1, MCAT, MCRS1, NME4, PKN1, PRPF8, PTPA, RNPEPL1, RPN2, RYK, SLC39A14, TMEM179B, TTC5, VCP

Column: 1477-3155-10-16-S5.pdf-38-ITGB1
Genes (27): AP1S1, CAPNS1, DDRGK1, DEDD2, DYNC1H1, ECH1, GTSE1, ICAM5, INTS3, ITSN2, KHK, LRFN4, LRPAP1, LZTR1, MZF1, NADK, PFKL, PLPBP, PPP4R3A, RPL4, SEMA4D, TEAD2, TRPM7, TUBGCP3, VMA22, VPS52, YBX3

Column: 1477-3155-10-16-S5.pdf-39-TAGLN
Genes (31): BMP8B, CEP85, CSPG5, CYB561, DNM2, EIF3C, GNB1, GRIPAP1, GTPBP6, LCE1D, LDLR, LIG1, NCOA4, PALM2AKAP2, PHB1, PISD, PPME1, PTBP1, RHBDD3, RNF20, ROCK2, RPP25, RPS6KA4, TACC3, TFDP3, TMEM222, TRIP13, TRMT61A, UBAC2, WBP1, WDR83

Column: 1477-3155-10-16-S5.pdf-40-C8orf41
Genes (27): ABCF2, ABHD17A, ADCK5, ARF1, CCN1, CDK3, DDX41, FAM32A, FBLIM1, KDM4A, KIF20A, KLF6, LIF, MAST2, MEIS3, MN1, NDUFV1, NTHL1, PRKAR1B, PTPN14, RPS3, SAMD4B, SCAND1, SF3B2, SGSM2, UBR4, ZYX

Column: 1477-3155-10-16-S5.pdf-41-OBSL1
Genes (20): ACTA2, ALKBH6, BAALC, BLVRB, CARS1, CDK5RAP1, CWF19L1, CYP1A1, DNAH2, ERF, LIG3, NOL6, NSMF, PCCB, POLA2, PPL, PRPF6, RPUSD3, RTEL1, UCKL1

Column: 1477-3155-10-16-S5.pdf-42-Unnamed_0
Genes (26): ATP2B1, BCKDK, BCR, BDH1, BOK, DIO2, EIF6, F3, FKBPL, HNRNPUL2, KDELR1, LUZP1, MAD2L2, MEN1, MIF, MYL6, PIP4P1, PIP5K1A, PPP1R15A, RIN2, SH3TC1, SLX9, TGIF2, TMED2, TNFRSF10A, TRIB3

Column: 1477-3155-10-16-S5.pdf-43-Unnamed_0
Genes (27): APEH, ARFGAP1, ATP6AP1, BCL2L13, BSCL2, BTD, CAVIN3, COMMD7, EEF1D, MGAT1, MISP, MRFAP1L1, MYO1E, NME6, NUSAP1, PACS2, PPP2R3B, PQBP1, PTTG1IP, PXDC1, RITA1, ROR2, RPL35, SNRNP40, SOX9, TTC38, TUBB2A

Column: 1477-3155-10-16-S5.pdf-44-Unnamed_0
Genes (28): ABCC10, CDC25A, CDK2, DDX17, DOK4, DUSP15, DUSP2, ERGIC3, ETS2, FAH, FMNL1, FN1, GADD45GIP1, GNPDA1, IMPDH1, INO80, IPO8, KRT14, MLF2, MUC1, NLGN2, PDIA6, SNURF, TMEM79, TNFRSF6B, USP40, ZNF513, ZNF668

Column: 1477-3155-10-16-S5.pdf-45-Unnamed_0
Genes (26): ATPAF2, AURKB, CDK11B, COQ10B, CRYBG2, DICER1, GUCD1, HADHA, M6PR, MAST4, NDUFB7, NTMT1, PAQR4, PPP6R3, PREB, RAF1, RBM10, RSF1, SGF29, SIRT7, SLC35A4, SUMF2, TAPBP, TGFA, TPX2, VPS33B

Column: 1477-3155-10-16-S5.pdf-46-DCTN5
Genes (25): ADPRS, BOD1L2, CGN, CHST3, EEFSEC, EMD, EML2, GPRC5A, HLA-F, IGF2R, JUNB, KIF3A, LIMK2, MAPK3, MAPKAPK3, MICOS13, PACSIN2, R3HDM4, SAFB2, SUPT6H, TOMM22, UBQLN4, VPS25, ZBTB48, ZNF644

Column: 1477-3155-10-16-S5.pdf-47-Unnamed_0
Genes (27): ACTG1, ATP1A1, COLGALT1, DALRD3, EXOC2, FTH1, HARS1, HDAC3, HMCES, ITGB5, KARS1, KDM1A, LGMN, LRRC47, MBTPS1, MYD88, MYG1, OAZ2, PLPPR2, RHOC, RIN1, RPL18, SETD5, TOP6BL, TPRG1L, TSPAN9, WDR74

Column: 1477-3155-10-16-S5.pdf-48-PRDX2
Genes (29): ABCB8, ACOT8, ADCK1, AKR1B1, ALKBH7, ATP13A1, CNNM3, CNP, COQ8B, CTBP2, GBA1, GBA2, HIF1AN, KLHL26, LAMTOR1, LBX1, MCM4, MET, MSRB1, MUL1, PHC2, PIK3C2A, RHOF, SFPQ, SLC5A6, SSBP2, TAGLN2, TNPO2, TP53AIP1

Column: 1477-3155-10-16-S5.pdf-49-ALS2CL
Genes (26): ADISSP, ALDOA, ANO10, B4GALT2, COBL, FHL1, GANAB, GGTLC3, GPR39, ILF3, INPP5J, ITGA3, JADE3, POLDIP3, PSMG3, RAB26, SLC25A10, SLC9A7, SMARCA2, SNTA1, SRF, TMEM31, TNK2, TSPAN17, UBTF, ZER1

Column: 1477-3155-10-16-S5.pdf-50-Unnamed_0
Genes (23): AKT2, ANAPC2, ANXA6, AP2A1, ARHGEF11, COMMD5, CTIF, DDA1, HNRNPA2B1, HRAS, KLHL35, LPAR5, MAP7D1, MED12, MTCH1, NUMBL, P3H3, RABEP2, RCC2, TPM3, TRMT2A, UBE2Z, UNG
